Paper: PMC9482661
Source: Rummagene, which extracts columns of genes from supplementary tables. Genes are given as human symbols even where the study used another organism, and not in the table's order.

Column: 41598_2022_19654_MOESM9_ESM.xlsx-E-NDD_D35_CHD2_-UpDBR_DEG_CHD2-Intellectual_Disability
Caption: sets and predominantly featured terms related to neurogenesis and neuronal differentiation (Fig. 7C,D, Table **S9**)  Supplementary Information 9
Genes (41): FGF13 NRXN2 STXBP1 CHD3 SYP L1CAM SPOCK1 DPP6 DNAJC6 GRIA2 PPP2R2B CDK5R1 RAB3A MAP6 CYFIP2 DSCAM IDS NEXMIF PPFIA2 TUBB3 B4GALNT1 MAPT ATP8A2 SNAP25 PAK3 KCNMA1 MAST1 NRXN3 REEP1 PSD MYT1L MAP1B BSCL2 MAGEL2 SRCIN1 CYTH1 PAG1 KCNB1 ASXL3 CAMK2A RUSC2

Column: 41598_2022_19654_MOESM9_ESM.xlsx-E-NDD_D35_CHD2_-UpDBR_DEG_CHD2-Neurodevelopmental_Disorders
Caption: sets and predominantly featured terms related to neurogenesis and neuronal differentiation (Fig. 7C,D, Table **S9**)  Supplementary Information 9
Genes (24): MAGEL2 MAPT KCNB1 GABRG3 NFASC SYP ATL1 NRXN2 PSD NRXN3 PAG1 STXBP1 KCNMA1 L1CAM SLC12A5 NEXMIF DPP6 DPYSL5 CYFIP2 MYT1L GRIA2 GNAO1 FZR1 ATP1A3

Column: 41598_2022_19654_MOESM9_ESM.xlsx-E-NDD_D35_CHD2_-UpDBR_DEG_CHD2-Epilepsy
Caption: sets and predominantly featured terms related to neurogenesis and neuronal differentiation (Fig. 7C,D, Table **S9**)  Supplementary Information 9
Genes (35): FOSL2 SRCIN1 TUBB3 GRIA2 GAP43 OPRL1 TUBB2A KCNH7 SYN2 KCNMA1 STX1B GNAO1 PAK3 NRXN3 DSCAM MAPT FGF13 ATP1A3 KCNB1 SCN3B CNR1 MAP6 NKX2-1 NEXMIF DNAJC6 DPYSL2 SV2A KIF5A IDS STXBP1 SYP ATL1 SLC32A1 SLC12A5 NDRG4

Column: 41598_2022_19654_MOESM9_ESM.xlsx-E-NDD_D35_CHD2_-UpDBR_DEG_CHD2-Autistic_Disorder
Caption: sets and predominantly featured terms related to neurogenesis and neuronal differentiation (Fig. 7C,D, Table **S9**)  Supplementary Information 9
Genes (30): XPR1 GABRG3 DSCAM DPP6 NRXN2 DPYSL2 MAP2 MAGEL2 CYFIP2 CYTH1 FOSL2 NRXN3 SNCB PAG1 MAST1 RIMS3 SNAP25 SLC12A5 L1CAM SYP RIMS1 PSD MARK1 STXBP1 SYN2 GRIA2 STMN4 MYT1L SRCIN1 RAB3A

Column: 41598_2022_19654_MOESM9_ESM.xlsx-E-NDD_D35_CHD2_-UpDBR_DEG_CHD2-Schizophrenia
Caption: sets and predominantly featured terms related to neurogenesis and neuronal differentiation (Fig. 7C,D, Table **S9**)  Supplementary Information 9
Genes (30): STXBP1 NFASC CPLX2 CTNNA2 PLA2G4C KCNJ3 CDK5R1 NRXN3 SPTBN2 NRXN2 KCNB1 PSD TMSB10 PTPN5 GAP43 CLVS2 MAP6 SYN2 GRIA2 FXYD6 RIMS3 SV2A PAG1 CNR1 SYP PLEKHA6 SNCB MYT1L SLC12A5 GNAO1

Column: 41598_2022_19654_MOESM9_ESM.xlsx-E-NDD_D35_CHD2_-UpDBR_DEG_CHD2-nervous_system_disorder
Caption: sets and predominantly featured terms related to neurogenesis and neuronal differentiation (Fig. 7C,D, Table **S9**)  Supplementary Information 9
Genes (28): CYFIP2 INA REEP1 CPLX2 GABRG3 MAPT TUBB3 ATL1 SLC12A5 KIF5A GAP43 SRCIN1 DPYSL2 L1CAM SMPD1 SV2A ATP1A3 CNR1 NKX2-1 B4GALNT1 PPP2R2B SNAP25 CDK5R1 IDS GNAO1 GRIA2 ATP8A2 MAP1B

Column: 41598_2022_19654_MOESM9_ESM.xlsx-E-NDD_D35_CHD2_-UpDBR_DEG_CHD2-Abnormal_behavior
Caption: sets and predominantly featured terms related to neurogenesis and neuronal differentiation (Fig. 7C,D, Table **S9**)  Supplementary Information 9
Genes (25): ACOT7 MAPT GPR85 SV2A PLPPR4 PSD SPTBN2 PTPN5 MARK1 MAP2 CNR1 MAGEL2 SNAP25 DPYSL2 IDS PNOC SMPD1 SLC12A5 PAG1 OPRL1 MAP6 PPP2R2B PCSK1N L1CAM CDK5R1

Column: 41598_2022_19654_MOESM9_ESM.xlsx-E-NDD_D35_CHD2_-UpDBR_DEG_CHD2-Neurodevelopmental_Disorders_1
Caption: sets and predominantly featured terms related to neurogenesis and neuronal differentiation (Fig. 7C,D, Table **S9**)  Supplementary Information 9
Genes (8): DSCAM GNAO1 NEXMIF RIMS1 MYT1L STXBP1 ASXL3 SNAP25

Column: 41598_2022_19654_MOESM9_ESM.xlsx-E-NDD_D35_CHD2_-UpDBR_DEG_CHD2-Hyperkinesia
Caption: sets and predominantly featured terms related to neurogenesis and neuronal differentiation (Fig. 7C,D, Table **S9**)  Supplementary Information 9
Genes (5): PLPPR4 ATP8A2 MAPT GNAO1 SLC32A1

Column: 41598_2022_19654_MOESM9_ESM.xlsx-E-NDD_D35_CHD2_-UpDBR_DEG_CHD2-Global_developmental_delay
Caption: sets and predominantly featured terms related to neurogenesis and neuronal differentiation (Fig. 7C,D, Table **S9**)  Supplementary Information 9
Genes (20): MAGEL2 IDS ASXL3 APC2 MAPT STXBP1 TUBB3 CDK5R1 TUBB2A SLC12A5 KCNB1 SPTBN2 KCNJ3 NKX2-1 SV2A SPOCK1 NRXN2 ATP8A2 GNAO1 FRY

Column: 41598_2022_19654_MOESM9_ESM.xlsx-E-NDD_D35_CHD2_-UpDBR_DEG_CHD2-Memory_Loss
Caption: sets and predominantly featured terms related to neurogenesis and neuronal differentiation (Fig. 7C,D, Table **S9**)  Supplementary Information 9
Genes (9): PTPN5 CNR1 SYP MAPT DPYSL5 GRIA2 CHD3 KCNMA1 NRXN2

Column: 41598_2022_19654_MOESM9_ESM.xlsx-E-NDD_D35_CHD2_-UpDBR_DEG_CHD2-Impaired_cognition
Caption: sets and predominantly featured terms related to neurogenesis and neuronal differentiation (Fig. 7C,D, Table **S9**)  Supplementary Information 9
Genes (33): KCNMA1 SRCIN1 OPRL1 SPTBN2 ATP8A2 MAP2 TUBB2B ATP1A3 PAG1 PNOC MAPT DPYSL2 SNAP25 NRXN3 ACOT7 SNCB DMTN IDS CNR1 STXBP1 CAMK2A PTPN5 DUSP1 APBB1 GRIA2 SYP KCNB1 PPP2R2B CPLX2 ATL1 CDK5R1 TUBB3 PAK3

Column: 41598_2022_19654_MOESM9_ESM.xlsx-E-NDD_D35_CHD2_-UpDBR_DEG_CHD2-Epilepsy_Cryptogenic; 41598_2022_19654_MOESM9_ESM.xlsx-E-NDD_D35_CHD2_-UpDBR_DEG_CHD2-Awakening_Epilepsy; 41598_2022_19654_MOESM9_ESM.xlsx-E-NDD_D35_CHD2_-UpDBR_DEG_CHD2-Aura
Caption: sets and predominantly featured terms related to neurogenesis and neuronal differentiation (Fig. 7C,D, Table **S9**)  Supplementary Information 9
Genes (7): SNAP25 NEXMIF SLC12A5 GNAO1 STXBP1 STX1B ASXL3

Column: 41598_2022_19654_MOESM9_ESM.xlsx-E-NDD_D35_CHD2_-UpDBR_DEG_CHD2-Seizures
Caption: sets and predominantly featured terms related to neurogenesis and neuronal differentiation (Fig. 7C,D, Table **S9**)  Supplementary Information 9
Genes (27): PNOC APBB1 MAP1B SRCIN1 SNAP25 CYFIP2 CDK5R1 GNG3 CNR1 ACOT7 KCNMA1 SLC12A5 FGF13 STX1B GAP43 GNAO1 GRIA2 KCNH7 TUBB3 SV2A ATP1A3 ATL1 MAPT KCNB1 STXBP1 SYP ELFN2

Column: 41598_2022_19654_MOESM9_ESM.xlsx-E-NDD_D35_CHD2_-UpDBR_DEG_CHD2-Dyskinetic_syndrome
Caption: sets and predominantly featured terms related to neurogenesis and neuronal differentiation (Fig. 7C,D, Table **S9**)  Supplementary Information 9
Genes (9): DNER OPRL1 PNOC FOSL2 DPP6 ATP8A2 STX1B CNR1 KCNMA1

Column: 41598_2022_19654_MOESM9_ESM.xlsx-E-NDD_D35_CHD2_-UpDBR_DEG_CHD2-Amnesia
Caption: sets and predominantly featured terms related to neurogenesis and neuronal differentiation (Fig. 7C,D, Table **S9**)  Supplementary Information 9
Genes (9): GRIA2 CNR1 KCNMA1 CHD3 PNOC DPYSL5 PTPN5 NRXN2 MAPT

Column: 41598_2022_19654_MOESM9_ESM.xlsx-E-NDD_D35_CHD2_-UpDBR_DEG_CHD2-Myoclonus
Caption: sets and predominantly featured terms related to neurogenesis and neuronal differentiation (Fig. 7C,D, Table **S9**)  Supplementary Information 9
Genes (6): NKX2-1 CAMK2A STXBP1 MAPT KIF5A ATP1A3

Column: 41598_2022_19654_MOESM9_ESM.xlsx-E-NDD_D35_CHD2_-UpDBR_DEG_CHD2-Epileptic_Seizures
Caption: sets and predominantly featured terms related to neurogenesis and neuronal differentiation (Fig. 7C,D, Table **S9**)  Supplementary Information 9
Genes (9): GRIA2 ATP1A3 SLC12A5 CNR1 STXBP1 SYN2 MAPT SV2A TUBB3

Column: 41598_2022_19654_MOESM9_ESM.xlsx-E-NDD_D35_CHD2_-UpDBR_DEG_CHD2-Niemann-Pick_Disease_Type_C1
Caption: sets and predominantly featured terms related to neurogenesis and neuronal differentiation (Fig. 7C,D, Table **S9**)  Supplementary Information 9
Genes (5): GRIA2 SPTBN2 FAIM2 MAPT SNAP25

Column: 41598_2022_19654_MOESM9_ESM.xlsx-E-NDD_D35_CHD2_-UpDBR_DEG_CHD2-Developmental_delay_disorder
Caption: sets and predominantly featured terms related to neurogenesis and neuronal differentiation (Fig. 7C,D, Table **S9**)  Supplementary Information 9
Genes (17): GNAO1 NRXN2 MAPT TUBB3 CDK5R1 SV2A ATP8A2 KCNJ3 NKX2-1 SPOCK1 SLC12A5 TUBB2A ASXL3 FRY STXBP1 MAGEL2 KCNB1

Column: 41598_2022_19654_MOESM9_ESM.xlsx-E-NDD_D35_CHD2_-UpDBR_DEG_CHD2-Mental_Retardation
Caption: sets and predominantly featured terms related to neurogenesis and neuronal differentiation (Fig. 7C,D, Table **S9**)  Supplementary Information 9
Genes (16): FGF13 NEXMIF RAB3A BSCL2 DPP6 CDK5R1 PAK3 SNAP25 DSCAM IDS REEP1 MAPT STXBP1 DNAJC6 PAG1 L1CAM

Column: 41598_2022_19654_MOESM9_ESM.xlsx-E-NDD_D35_CHD2_-UpDBR_DEG_CHD2-X-linked_infantile_spasms
Caption: sets and predominantly featured terms related to neurogenesis and neuronal differentiation (Fig. 7C,D, Table **S9**)  Supplementary Information 9
Genes (5): STXBP1 GNAO1 CYFIP2 BSCL2 ATP1A3

Column: 41598_2022_19654_MOESM9_ESM.xlsx-E-NDD_D35_CHD2_-UpDBR_DEG_CHD2-Movement_Disorders
Caption: sets and predominantly featured terms related to neurogenesis and neuronal differentiation (Fig. 7C,D, Table **S9**)  Supplementary Information 9
Genes (14): SNCB STXBP1 NKX2-1 ATP8A2 XPR1 ATL1 GRIA2 ECEL1 GNAO1 MAPT MYO5A GAP43 ATP1A3 PTPN5

Column: 41598_2022_19654_MOESM11_ESM.xlsx-Sheet1-Gene
Caption: as an endogenous quantitative control and all primers used can be found in Table **S11**  Supplementary Information 11
Genes (7): CCNB2 CCNB1 MCM2 GAPDH GMNN DLGAP5 CKS1B
